Paper: PMC12768435
Source: Rummagene, which extracts columns of genes from supplementary tables. Genes are given as human symbols even where the study used another organism, and not in the table's order.

Column: tjb-49-07-746.nxml-Table-Genes
Genes (5): ACSL4, SLC7A11, GAPDH, SLC3A2, GPX4
